Paper: PMC7791551
Gene lists read by software from the paper's tables and supplementary files (Rummagene). Names were converted to human gene symbols, whatever the organism studied; row order is not kept.

Column: bsr-41-bsr20202898.nxml--Markers
Caption: cells, T cell exhaustion, T cell (general), CD4 + T cells, Tfh, Th1, Treg (**Table 3**)  Spearman correlation analysis between CD3D and infiltrating lymphocytes in patients with breast carcinomaCXCR4CD40LGCD4CD8ACD8BCD2CD3GCD3ECD28PDCD1LG2CD244PDCD1GZMBCD274BTLACD96TIGITTGFBR1CTLA4HAVCR2KDRIDO1IL21STAT1TBX21IFNGSTAT4STAT6STAT5ASTAT5BIL2RANRP1HLA-DRACD1CHLA-DPA1ITGAXCD163CSF1RNCAM1FCGR3ACD79A
Genes (41): BTLA, CD163, CD1C, CD2, CD244, CD274, CD28, CD3E, CD3G, CD4, CD40LG, CD79A, CD8A, CD8B, CD96, CSF1R, CTLA4, CXCR4, FCGR3A, GZMB, HAVCR2, HLA-DPA1, HLA-DRA, IDO1, IFNG, IL21, IL2RA, ITGAX, KDR, NCAM1, NRP1, PDCD1, PDCD1LG2, STAT1, STAT4, STAT5A, STAT5B, STAT6, TBX21, TGFBR1, TIGIT
